Paper: PMC9399899
Gene lists read by software from the paper's tables and supplementary files (Rummagene). Names were converted to human gene symbols, whatever the organism studied; row order is not kept.

Column: main.nxml--HUB_GENES
Caption: for the top five hub-genes, all belonging to the C1 cluster, as tabulated in **Table 1**  Topological parameters, scoring metrics (based on CS) and sub-cellular locations of PD hub-genes from GIN analysisBetweenness CentralityLRRK2PARK2PARK7PINK1SNCA
Genes (5): PRKN, SNCA, LRRK2, PARK7, PINK1
